Paper: PMC6011053
Source: Rummagene, which extracts columns of genes from supplementary tables. Genes are given as human symbols even where the study used another organism, and not in the table's order.

Column: SCI2018-3697971.nxml--Gene
Caption: s at 95°C for extension. PCR primers were designed using Primer3 version 0.4.0 software (**Table 1**)  Sequences of primers used for reverse transcription polymerase chain reactionGAPDHCD44CD45CD90CD105PPARγaP2RUNX2SPP1BGLAPSOX9COL2A1ACANPouVNanogSox2SCXMKXTNMDTHBS4COL1A1TNCDCNELN
Genes (20): THY1, FABP4, DCN, SPP1, THBS4, SOX9, ELN, SCX, MKX, COL1A1, CD44, BGLAP, COL2A1, GAPDH, PPARA, PTPRC, TNMD, TNC, RUNX2, ACAN
